Gene lists read by software from the paper's tables and supplementary files (Rummagene). Names were converted to human gene symbols, whatever the organism studied; row order is not kept.

Genes (9): MMP13 MMP2 MMP9 NPPA NPPB PCNA RCAN1 TIMP2 VEGFA
Column: fphys-06-00427.nxml--Gene
Caption: in fish occurs primarily in the spongy layer of the heart (Klaiman et al., **2**)  The specific marker genes with primers used for quantitative real-time PCRVMHCMLPSMLC2VEGFPCNACol1a1Col1a2Col1a3MMP2MMP9MMP13TIMP2ANPBNPRCAN1β-actin

Paper: PMC4720793
